Paper: PMC7116726
Source: Rummagene, which extracts columns of genes from supplementary tables. Genes are given as human symbols even where the study used another organism, and not in the table's order.

Column: mann_hmg-2020-tf-00173_supplement_clean_ddaa162.docx-0-Gene; mann_hmg-2020-tf-00173_supplement_clean_v2_ddaa162.docx-0-Gene
Caption: Click here for additional data file
Genes (9): GCKR, HFE, HSD17B13, LYPLAL1, MTARC1, PNPLA3, PPP1R3B, SERPINA1, TM6SF2

Column: mann_hmg-2020-tf-00173_suptables3-9_ddaa162.xlsx-Supplementary_Table_3-Unnamed_0
Caption: Click here for additional data file
Genes (11): GCKR, HFE, HSD17B13, INSR, LYPLAL1, MBOAT7, MTARC1, PNPLA3, PPP1R3B, SERPINA1, TM6SF2

Column: mann_hmg-2020-tf-00173_suptables3-9_ddaa162.xlsx-Supplementary_Table_9-Gene
Caption: Click here for additional data file
Genes (5): HSD17B13, MBOAT7, MTARC1, PNPLA3, TM6SF2
